Paper: PMC10663849
Source: Rummagene, which extracts columns of genes from supplementary tables. Genes are given as human symbols even where the study used another organism, and not in the table's order.

Column: main.nxml--Genes
Caption: the binding energy of less than −7 kcal/mol indicated strong binding activity (Refer to **Table 4**)  Docking scores of ellagic acid and kaempferol-3-O-rutinoside and five core target moleculesHSP90AA1SRCAKT1EGFRVEGFA
Genes (5): AKT1, EGFR, HSP90AA1, SRC, VEGFA
